Paper: PMC7347136
Gene lists read by software from the paper's tables and supplementary files (Rummagene). Names were converted to human gene symbols, whatever the organism studied; row order is not kept.

Column: pone.0234103.s006.docx-0-Kinase
Caption: kinases >50%, consisting of 7 CDK enzymes, and 2 CDK-like kinases (Fig 2 and **S6 Table**)  Carna Biosciences Kinase Profile Screening Results.Fadraciclib (CYC065) (1μM) was evaluated in a 256-kinase panel at approximately Km[ATP] and showed excellent selectivity. The percent inhibition of each kinase by fadraciclib (CYC065) is indicated in the table. Nine kinases were inhibited by >50% and the IC50 values were established against these CDK and CDK-like kinases in a separate assay.(DOCX)  Click here for additional data file
Genes (46): MARK3 MAP3K9 DCLK2 RPS6KA4 MAP3K4 MAP3K5 CHEK1 MAP2K6 MAP3K2 MARK1 RPS6KA3 MERTK BRSK2 PTK2 PASK CSK SGK3 EGFR BRAF ERBB2 ERBB4 MAP2K1 FER MAP2K5 LTK TNK2 RPS6KA2 MAP2K3 MARK2 TNK1 ALK SGK2 PRKAA1 RPS6KA5 MAP3K3 PKN1 MATK RAF1 PTK2B TYRO3 MAP3K11 SGK1 DAPK1 MAP2K4 MAP2K2 MAPKAPK2

Column: pone.0234103.s006.docx-0-Kinase_1
Genes (60): PHKG1 PLK4 TSSK2 HCK RET DYRK1B DYRK1A PKD1 EIF2AK3 MKNK1 DYRK2 MAPKAPK3 MAP4K2 MYLK2 INSR FGFR3 CDK6 INSRR MKNK2 FGFR1 FYN SRPK1 JAK2 CDK5 LCK MET FRK PIM1 EIF2AK2 LIMK1 ROS1 CDK7 TYK2 CLK1 BLK SRC PKD2 CSF1R CHEK2 DYRK3 MAP4K4 PIM2 PHKG2 PRKAA2 CDC7 AURKB CDK4 JAK3 SRPK2 MAPKAPK5 FGFR2 TSSK1B FES AURKC IGF1R CDK2 WEE1 CDK9 CDK3 FGFR4

Column: pone.0234103.s006.docx-0-Kinase_2
Genes (56): ROCK1 ROCK2 WNK1 CSNK1A1 PAK2 EEF2K STK3 MAPK8 MST1 BMPR1A KDR PLK2 AKT3 PLK3 TXK BTK TEK AKT1 MAPK9 RPS6KA6 TTK BMX STK10 FLT1 MAPK10 ITK MINK1 NTRK1 STK24 SYK HIPK1 PAK1 STK26 IRAK4 PLK1 PAK6 NEK6 RPS6KB2 NEK7 FLT4 AKT2 PBK NTRK2 NTRK3 PDK1 IRAK1 NEK1 NEK9 TEC HIPK3 MARK4 TBK1 ZAP70 SLK PRKX SRM
